Paper: PMC3532379
Source: Rummagene, which extracts columns of genes from supplementary tables. Genes are given as human symbols even where the study used another organism, and not in the table's order.

Column: 1471-2164-13-570.nxml--Gene_ID
Caption: from the cDNA sample, justified by that originated from the genomic DNA sample. Figure **2**  Validation of DASE Candidate by Sanger SequencingACPPCHRAC1DMBT1MMP20MUC16PTTG2SLAMF1USP6ZNF331Total:
Genes (9): CHRAC1 DMBT1 MMP20 ZNF331 MUC16 ACP3 PTTG2 SLAMF1 USP6
